Paper: PMC3308059
Source: Rummagene, which extracts columns of genes from supplementary tables. Genes are given as human symbols even where the study used another organism, and not in the table's order.

Column: gb-2011-12-9-r96-S2.XLSX-Sheet1-Unnamed_5
Caption: Nineteen potential somatic mutations remain and these were validated using Sanger sequencing (Additional file **2**)  Additional file 2Full candidate somatic mutation set with validation using Sanger sequencing. Full data set containing computationally predicted somatic single nucleotide alterations with a quality by depth of at least three. The data set was also validated using Sanger sequencing  Click here for file
Genes (19): AMZ1 CFAP206 COL9A3 DNAI3 E2F1 FANCA FKBP6 IQSEC3 KMT2C MAEL PPFIBP2 PUSL1 RNF216 RNF40 SNRK TRAF7 TREM2 VAMP4 ZNHIT2
